Paper: PMC5330012
Gene lists read by software from the paper's tables and supplementary files (Rummagene). Names were converted to human gene symbols, whatever the organism studied; row order is not kept.

Column: 13058_2017_Article_813.nxml--Feature
Caption: leukocyte populations were related to plasma IL-6, IL-10, IGF-1, TNFα, MCP-1 and RANTES (Table **2**)  Associations between patient immune profile and biomarkers of ageing in the whole population (the CTG and CG) prior to receiving any systemic therapyTelomere lengthIL-6IL-10IGF-1TNFMCP-1RANTESCMV
Genes (5): TNF, IL10, CCL5, IL6, CCL2
